Paper: PMC8366103
Gene lists read by software from the paper's tables and supplementary files (Rummagene). Names were converted to human gene symbols, whatever the organism studied; row order is not kept.

Column: CAM4-10-5696.nxml--Gene_symbol
Caption: prognosis. For further analysis, cluster 4 was defined as hot tumors, whereas the others (cluster**1**)  The top 6 up‐regulated genes in cold tumorsNPTX2CA9RASL11BACANSEZ6L2PTN
Genes (6): ACAN, CA9, NPTX2, PTN, RASL11B, SEZ6L2
